Paper: PMC13776860 (part 2 of 4)
Source: Rummagene, which extracts columns of genes from supplementary tables. Genes are given as human symbols even where the study used another organism, and not in the table's order.

Column: jcb_202512170_datas2.xlsx-siNups_cyto_vs_siCon_cyto-geneSymbol
Genes (1123): WDR46, ARFGAP2, NOD1, NEU3, UVSSA, ACSL3, DPCD, UCKL1, GHITM, TSLIG1, FBF1, COQ8B, CCNP, DCAF5, CHERP, SLC35F3, NUDT16L1, WDR47, AP1G1, ESRP2, RPL3, TANC1, SMARCA4, ZNF35, CTDSP1, SENP5, SRRT, LZTR1, BMP2, CCNDBP1, EEF1B2, CDK11B, PTPN23, TRAFD1, KAT8, PER1, SMTN, ZNF136, FANCE, KCNN4, MPPE1, SEZ6L2, IKZF5, RAB40C, GPCPD1, EEF2KMT, KLHL21, MCM9, LAIR1, LSM14B, DCTN2, CEP128, DENND2B, SELENBP1, NEIL2, ADAM17, PRDM1, NDUFAF7, KLHL25, TAF1D, CEP192, TMEM8B, SETMAR, TMEM53, MED30, MECP2, NRP1, C19orf44, TVP23C-CDRT4, SLC66A1, PITPNM1, NIT1, SHMT2, KIAA1191, SPATA20, BSCL2, MYSM1, OSBPL7, CEP131, DCAF15, DNAJC19, BICD1, GLIS2, FANK1, LRRC14, NFKBIA, TIRAP, ANAPC10, PON2, UROS, TNFAIP8, SMARCA2, GOLT1B, DNAJC2, CCNL2, PIP5K1C, ZC3H13, GCLC, WDR81, DIS3L2, CUL7, ALMS1, DDIT3, C11orf68, EFNA1, BRIX1, ACTR3B, FGD6, SPG7, ANXA6, ATPAF2, ING4, ARHGAP32, ING5, TOP3B, TMEM39A, CASD1, RPS15, ZNF654, EIF4A2, RAB3GAP2, COL4A5, TNFRSF10A, DYNC2LI1, RNF13, ABHD14A-ACY1, GALNT2, BCL3, WASHC2C, STRIP1, EED, NCOR1, KMT5B, TARBP2, TMEM94, GGT1, PDHB, PLA2G4B, TRMT13, PPM1M, FBXL6, CCDC150, TAF1C, PPIL2, INIP, CREBZF, MAT2B, TINF2, DLG4, CARD19, NAPRT, CCNT1, VKORC1, DPH1, SDHAF3, USP53, SLC25A17, IARS1, RPS9, DCXR, STARD4, RAPGEF6, PCNX4, ZSWIM8, RAN, CENPT, PMM1, RPS6KB2, ABHD16A, EZH2, TMX2, ATP5MG, MST1R, HINT1, SMARCD3, SPSB3, SANBR, FIGNL1, CCDC7, ANKRD33B, LIG1, IQCB1, GATA2, PANK1, ZNF7, GADD45A, BCL7B, ACADVL, PLEKHG3, ALS2CL, REV3L, CCDC24, FNIP1, CARS1, PHF21A, DPAGT1, ERCC1, RSRP1, YPEL3, NDOR1, CCHCR1, SLC25A24, PAG1, TTLL3, ZFC3H1, WBP1, PRP4K, TNFAIP2, DVL2, CHEK2, CBX7, GMIP, TIMELESS, TRPT1, ARHGAP23, TTC9C, HBEGF, GIGYF2, PRMT7, TIMM23B, UBXN7, CSGALNACT1, SH2D3A, YPEL5, ZNF706, ESCO1, USP48, HIPK3, RACK1, RPAIN, IPO13, TMEM259, CTPS1, RNPC3, SHANK3, UTP25, FGFR4, ISCU, PCF11, BCAS3, SMC5, RHOT2, SECISBP2, KIAA1328, AUP1, CYRIB, CDAN1, CHD4, MSRB3, ATP2A2, TPCN1, THAP8, OPHN1, DMPK, DDX39A, BET1L, AAAS, CAPRIN2, TFIP11, TTC14, LZIC, IL32, ATP7A, SRGAP2B, NXPE3, MTG2, NTAQ1, NOTCH1, CEP97, DONSON, DGUOK, TUG1, DLG1, ITPRID2, CSGALNACT2, RNH1, STAU2, ZUP1, NPEPPS, ARHGAP27, LRRC23, ADCK1, SNRNP48, TMEM276-ZFTRAF1, GON4L, SPIN2B, SEPTIN9, GIGYF1, CWC25, ASPH, CRTC1, CEP72, NECAB3, KRT7, TCTN1, FUS, HNRNPH1, EPS8L2, LRP8, ENDOV, MYL6, RPL13A, ALG1, ADD3, PFDN5, EEF1D, ACACA, NPL, ZCCHC7, FANCC, CRAMP1, COL25A1, MEN1, FBXO5, POFUT2, PLXNB2, ZNF655, WDR53, NHLRC3, FTSJ1, PPP4C, LAMA5, MUTYH, POLL, KCNK1, CAMTA2, GTF2H3, CARD14, TCTN3, ARRDC3, MGAT4B, TECR, STK36, LARP7, NBPF15, KDM3A, EFCAB14, ARHGEF10L, PACRGL, MTCP1, SNAPC5, CD44, LRPPRC, SMYD3, DDIAS, RIDA, TROAP, FBXL19, SON, RAP1GAP, PABPC1L, PGAP2, PARPBP, METTL25B, HM13, FANCG, SEMA6D, CDKN2AIP, TMC6, DDX27, ACTMAP, ZNF248, MTFR1L, IMPDH2, RANGAP1, GBA2, ZDHHC16, RBM3, BLOC1S6, ADGRD1, STRN4, EML2, RBM5, SFI1, TMEM68, PRUNE1, SSR2, FOXP1, CDK13, RGL2, CYB5D1, FKBP11, CKAP5, RBM33, B4GALNT4, SMC4, RHBDF2, HPS1, ZBTB35, SCML1, BTRC, HPD, MTHFD2L, CENPK, THBS3, MAPK8IP3, NABP1, OSBPL3, CHORDC1, NAT9, MBTD1, SP3, ABHD11, HMMR, ENAH, NPHP3, ITGB1, PRSS16, BRD2, CIT, GORAB, SPATS2L, CHST15, CPS1, MOV10, FBXL8, FASTK, TTC23, ARHGEF40, GPHRA, PITPNC1, PCNT, LAMC3, HSD11B1L, ZNF823, R3HDM1, MCF2, ADAMTS10, WHRN, FAAP24, CAMK2G, CLTCL1, TNFSF13, RMDN1, SLC26A6, OGFOD2, APBB2, RPL10A, FUBP1, VIM, RASIP1, CENPL, AGAP3, RHBDF1, RECQL, USP34, RSRC2, MACF1, UBN1, SLC8B1, IL4R, SOD1, TMEM45A, TMBIM6, CPNE1, PRPF39, PCGF3, CIRBP, NSUN6, ZNF263, NAA16, EIF1AD, RNF44, PCID2, MEGF6, ATAD1, INO80C, PTGES3L-AARSD1, EXTL2, NAA10, CYB561D1, ARID3B, TSEN54, NPRL2, NR4A2, RPS24, PDGFA, SPEN, PLOD3, TMEM208, KANSL1, ATXN2, CDADC1, CARD9, MEIS2, ABCA7, MFSD12, MTERF4, EIF4A1, AMPD2, FLAD1, EXOSC10, PPP1CB, PEX6, ANAPC1, MSLN, PRKAG1, PRSS21, MPP3, SMAD5, HTRA2, CTSZ, CCNK, PLK3, ANKZF1, CTSA, ZNF148, PAQR5, CEP152, ZNF266, VHL, GNB1, IFT122, GALNT6, ZNF680, PLOD2, PIEZO1, GEMIN7, GALE, CSF2RA, PCBP4, DPM1, PSME2, HELZ2, WDR90, ATRIP, ANKS3, BCOR, MINDY2, AP2M1, CHM, IFT52, TUBE1, OSGEP, TUBGCP6, HSP90B1, RBMX, FN3KRP, FAN1, SRPK2, PKN3, NECAP1, TRAPPC14, CRELD1, ZBED11, RNF31, PRRC2B, NAB2, SAT2, PYCR1, IL15, PTP4A1, RO60, NGLY1, ZNF430, GPS1, ZNF226, CREBBP, EOGT, LMF2, RPL8, MLLT10, BCO2, MTHFSD, BTN3A3, APTX, SEPTIN6, ACY1, SREK1, ME3, MPHOSPH8, SBNO1, ARID4B, PPP1R12A, NCAPG2, VPS53, PPP6R2, DESI1, CSRNP1, ZWINT, PDLIM7, PSMC3IP, PIGL, ABCD4, OSBPL6, XPO4, TRIM26, TRA2A, ELFN2, METTL3, FBXW2, ZSCAN32, ZNF778, CLHC1, USP21, CEP350, POLG, SMARCE1, PMS1, POLQ, SRSF5, RPS18, PRKAB2, DNMT3L, TPCN2, LYPLA2, ELP1, IQGAP3, KIFC3, ZBTB7B, STAT2, MIB2, RANBP17, BCLAF3, CHPF, NAMPT, YDJC, ABHD17A, PRIMPOL, KDM1B, EME1, PHRF1, TEAD4, FRYL, PPP1R12C, DNAJC18, MYPN, LIPT1, ATOSA, MCTP2, TMEM79, SPPL2B, GBA1, STAMBP, MRPL48, HARS1, GORASP1, SH2D6, HNRNPA2B1, MSANTD7, RBM39, ABCA5, COASY, COL27A1, FBXW5, ADAMTS6, ZBTB38, TRAF4, TMTC4, GDAP1, NXF1, NOP56, SLC52A2, ZNF23, DDX5, RNASET2, BCL2L11, ZNF598, BBC3, ZNF317, PAPLN, INTS11, CENPV, OGT, LIN52, HDLBP, TNK1, CCDC78, TM7SF2, MCIDAS, DDAH1, MEGF8, ZNF337, TNXB, STAT3, GUCD1, DNAJC25, RNF146, GEMIN8, XPNPEP1, CLPTM1L, SAMD11, NSD3, PIP5KL1, CUTA, ZNF74, CFL2, BRPF1, TPT1, CD46, IFRD2, FGFR1OP2, RUFY3, NPLOC4, PPRC1, SNED1, SDHAF2, FADS3, CLSPN, DDX1, CUL9, SREBF1, CTDP1, OGDHL, CCSER2, CLK1, ATG16L1, TEP1, GPAA1, RBIS, DUSP8, SF1, LARP4, ZNF618, TMCC1, CDK16, LIMCH1, SLFN12, EWSR1, LLGL2, TMEM63A, PML, AKAP13, DHRS4, DAZAP1, PANK4, ST7, CCDC57, ZNF789, SCYL3, THOC1, ACYP1, WDR62, DAGLA, DDX52, HMGN1, ERCC3, CNKSR1, EIF3G, TRIM11, AKAP8L, DAG1, IRF1, TMEM161A, KLF4, FMR1, PACSIN3, SLC35B3, VEZT, HNRNPC, CYP2R1, SLC7A6, DEPDC1, PLAAT2, SNAP25, SPTAN1, DRAP1, ZNHIT1, GPD2, MKNK1, TRIM65, JMJD8, THOC2, JTB, DCAF8, R3HDM2, ARVCF, RFNG, SKP2, ADM, POM121, CENATAC, TBC1D10B, COL5A1, YJEFN3, NDUFV1, NDUFV3, FLNB, SSRP1, ZCCHC4, GRB7, NUBP2, TMUB2, BBOF1, ZNF146, SPRING1, SIGIRR, MAP3K8, IPO4, GSE1, ZCCHC17, ATP13A1, PHPT1, TNFRSF25, EVPL, WDR55, RPS6KL1, NOLC1, FNTA, RALGAPA1, PWWP3A, U2AF1L4, NIPA2, RUFY2, SNAP23, SIDT2, NAXD, GADD45B, ZKSCAN3, HDAC6, GFUS, PRMT5, FSTL3, ADARB1, DDX51, NUB1, ENSA, DUS3L, PABIR3, EDEM3, UBE3B, ZNF707, PMPCA, ZNF239, LMBR1L, ARL6IP4, FASTKD4, PLA2G12A, NRDC, ABCC10, KDM6B, CTDSPL, IRF9, ADA, STRA6, ZNF783, NUMA1, ILK, USP54, SH3BP2, NUP50, LAMA3, MARS1, HSPD1, LPCAT4, CD47, VARS2, ZNF440, SCAF4, BHLHE40, ARL13B, KLC4, STK40, MED14, METTL27, CTC1, CDK4, SHFL, NISCH, MYT1L, ACAD10, SEC13, GDA, HPCAL1, ADAM15, SNX16, KDM4A, TCERG1, ZSCAN29, CHD1L, HGSNAT, PSMA4, DIP2A, DMTN, CDK5RAP1, TNFAIP3, KCNAB2, CFB, MANBAL, TET2, HMG20B, WASF1, TLE4, DNM2, PIF1, IMPA1, NEDD4L, DALRD3, PIK3CD, TCIRG1, MATR3, TMC7, METTL25, LIN37, TASOR2, CYP1A1, BAZ1A, NKTR, MECOM, ENOSF1, ZNF101, PLAGL1, YJU2B, NUP54, C1orf35, VTI1A, SACS, MINK1, PUS7L, AMMECR1L, CCNT2, ALG8, HCN3, PPHLN1, KRIT1, ELF3, DNAJB11, PEX2, RALGAPB, COL7A1, PATJ, MYH10, MITF, BTBD3, ATXN7L2, TJP2, ARMC9, FANCA, ZDHHC17, APEX1, COL15A1, PPIL3, UNG, SLC25A35, PCGF1, DDX23, THOC6, WSB1, SKA3, PIDD1, CLK2, PARP9, RIN2, MITD1, SBF1, IQSEC2, NCAPD3, DHX30, MINDY3, SCLY, XPOT, SVOPL, GTF2H4, NCK1, SNRPA1, RABEPK, AHI1, PRR3, PSMB4, PIP4P1, AKR1A1, MRPL55, RPL41, ARL16, NUP62, ARMC2, CCDC120, HDAC10, DCAF4, TXK, CDK10, RGS5, NAA25, EXOSC8, SENP7, AURKA, AP1G2, NCKIPSD, GPATCH8, OSBPL9, FCSK, AKAP10, CASKIN2, TAB3, MSL3, DPF2, ARHGAP26, TBPL1, SLC30A6, TOR3A, PTBP1, MATCAP2, SLC25A28, GOLGB1, ZFAND5, LRRK1, NMT2, UAP1L1, ADCK5, TAF1A, ERMARD, SPART, CBARP, MCM7, ADGRB2, DENND5A, WHR1, PITRM1, DYNC1LI1, ZNF695, IFT88, ECT2, PRKCI, ISL2, TMEM134, CINP, ASNS, REC8, RELT, BCLAF1, BICD2, PKDCC, ARGLU1, PABPC4, DDX3X, MAGED2, RGS12, VAV3, ANKRD36, RNF170, KDM4C, OXSM, KHDC4, SPINK13, IFI27L1, RWDD3, RIF1, ZNF276, NRIP1, CEP164, SH3KBP1, SLC16A6, ACTG1, SBDS, BRPF3, TOP6BL, OPLAH, POMGNT1, OGFOD3, PLK4, CFAP298, TPD52, TFAP4, SRSF11, ITGA5, HECTD3, FAM193B, GRAMD1A, CDC45, FAM111A, R3HCC1L, POMT2, HNRNPA1, GOSR2, ZZZ3, RPS29, CLCC1, PRPF38A, ZNF3, AP5Z1, PALB2, GAS2L3, PDE8B, TRIM39-RPP21, PRKCSH, KRAS, SORBS2, FGFR3, GMPPB, PTP4A2, ULK3, SIRT7, CCM2, ZMYM2, ACAA1, ASIC3, TMEM50B, HGS, SKIC2, SLC29A1, INTS8, MSH5, DSC2, RBM6, FNBP4, ATP11C, WDR27, CCNL1, SYNCRIP, TSLIG3C, RBM23, CNOT2, DDX41, ARID4A, UBXN11, P4HB, SF3B1, WTAP, TRIM16, LYRM1, BRD10, TYMP, SYCP2, TUBB6, SMYD4, E2F4, TSPAN14, KCTD15, KCTD18, PDIA5, TTLL11, ZNF467, ZNF362

Column: jcb_202512170_datas2.xlsx-siNups_cyto_vs_siCon_cyto-gene_name
Genes (1123): STRIP1, POC1B, RBIS, MEGF6, ANKRD36, OGT, FIGNL1, DIS3L2, AMPD2, HCN3, ABHD16A, CCNT2, CYRIB, PABIR3, CLK2, WDR27, CHST15, TOR3A, ANKS3, ST7, FNTA, ABHD11, DPAGT1, PDGFA, SLC52A2, ZDHHC16, SEMA6D, ADD3, USP53, TBPL1, STAT3, BCL7B, OGFOD3, GMIP, GEMIN7, RANBP17, ZNHIT1, GADD45B, ADARB1, ARFGAP2, ADAM15, SRSF11, R3HDM2, MARS1, ZNF707, RPS6KL1, COL15A1, CDAN1, SF3B1, CCDC57, ABCD4, TIMM23B, POMT2, PGAP2, PANK4, NKTR, RBM33, USP54, TAF1C, NOTCH1, YPEL3, RBM23, LRRK1, CARS1, FGFR4, SLC7A6, ZMYM2, ARRDC3, METTL27, DLG1, GOLGB1, CDK4, BBOF1, VKORC1, THOC1, ZNF778, ARGLU1, TCIRG1, DSC2, SRPK2, CRTC1, GRB7, CCDC24, MST1R, SMYD4, PRMT7, ACTG1, TEP1, PDIA5, HDLBP, NUMA1, PMPCA, LPCAT4, SSRP1, PER1, WHR1, CWC25, CUTA, SMTN, SCLY, KDM6B, U2AF1L4, AAAS, SENP7, SON, HDAC6, PITPNM1, R3HDM1, XPO4, TROAP, VPS53, UNG, RAPGEF6, TBC1D10B, GDAP1, BCAS3, GAS2L3, CFAP298, TXK, DAG1, KANSL1, TAB3, C19orf44, LIPT1, ARL6IP4, DMTN, ITGB1, SBNO1, CTDSP1, NBPF15, NTAQ1, TPT1, TAF1A, GCLC, C1orf35, IRF9, PRRC2B, ZUP1, BRD10, ARHGAP27, DPCD, SEC13, MEN1, SPATS2L, NDUFV1, TNK1, PPRC1, CARD9, CARD19, CEP72, CSF2RA, SORBS2, PPM1M, SLC66A1, MYSM1, USP21, IFRD2, PLAAT2, INIP, CLHC1, ASNS, RNF170, EME1, PPP1R12A, SIRT7, DDX51, AKAP10, ACYP1, GATA2, CHEK2, STRN4, WDR62, ACAD10, TCTN1, TCERG1, MRPL55, COQ8B, ARVCF, SHANK3, ANXA6, IQGAP3, CTPS1, UAP1L1, CTC1, WDR55, IMPDH2, RGS5, GALE, CBARP, MFSD12, TTLL11, ZZZ3, LYRM1, COL4A5, SKP2, CEP152, SIDT2, VIM, NUB1, KMT5B, RIF1, ARL13B, WTAP, CRELD1, PRKAG1, CEP131, NABP1, PARPBP, LARP7, EEF2KMT, FANCA, EIF4A1, ZBTB38, STRA6, ANAPC10, SH3KBP1, TFIP11, NPL, TSLIG1, BMP2, FUBP1, NUP62, ENOSF1, PLOD2, TRAF4, NR4A2, PHRF1, TRIM39-RPP21, RPL13A, PRIMPOL, TRIM26, HGS, ECT2, FBXO5, ZNF317, FBXL8, RPS18, VHL, RAB40C, MECOM, ADCK5, FGFR1OP2, ZNF3, SECISBP2, SMAD5, CENPK, OXSM, MYL6, WDR47, DCTN2, UTP25, TNFAIP2, NDUFAF7, HNRNPC, CREBZF, ZNF430, CEP128, TUG1, KRT7, EED, TSPAN14, ZCCHC7, TRIM65, PRSS21, MCIDAS, LIG1, ENDOV, ACTR3B, DUSP8, PCGF1, ESCO1, EXTL2, SNAPC5, IQSEC2, SVOPL, ENSA, MITD1, BRIX1, SLC25A35, FTSJ1, ATP7A, STK40, NUDT16L1, MLLT10, CCNK, MATCAP2, TMEM50B, CIT, REV3L, CYB561D1, PSMC3IP, CDADC1, ZNF789, RPS29, FANCG, ENAH, DALRD3, LAMA5, TRAFD1, ADM, PCID2, CDKN2AIP, ZNF226, TYMP, ISCU, ATOSA, ABHD17A, PFDN5, NSUN6, SPATA20, LRPPRC, TCTN3, OGDHL, POM121, TVP23C-CDRT4, MTHFD2L, RPL8, LZTR1, RBM39, WDR53, ME3, TEAD4, SMC5, APBB2, MCF2, RO60, TNFAIP3, NOD1, AGAP3, PRMT5, NFKBIA, METTL3, LIN37, GNB1, ZNF598, BBC3, HNRNPA1, ARHGEF40, EWSR1, KDM3A, PIGL, TECR, ERCC1, TANC1, CYB5D1, TFAP4, MPPE1, KDM4A, FN3KRP, IFT88, KIAA1191, BRD2, DPH1, DNAJC25, PIF1, ZNF618, FLNB, PLOD3, ARMC9, POLQ, IQCB1, TSEN54, TUBE1, GLIS2, POLL, CNKSR1, MTERF4, MSLN, SLC16A6, ARID4A, HPD, TMC6, WBP1, RNF44, PON2, C11orf68, TNXB, RAN, SRSF5, ANKRD33B, IKZF5, ELF3, LRRC14, DCAF8, CINP, DCAF5, NSD3, EIF3G, ZNF337, UBXN11, MEIS2, ATXN2, CDK13, ZCCHC17, SMARCA2, CTDP1, ATG16L1, CDK16, TOP3B, GTF2H3, ARID4B, GADD45A, PITRM1, ABHD14A-ACY1, DAZAP1, PIP5KL1, PTP4A2, DDX23, NAB2, PIP5K1C, NPEPPS, MCM7, MATR3, PCBP4, EEF1D, BLOC1S6, ITPRID2, DDX5, REC8, ABCC10, GIGYF1, TMEM53, CLSPN, CAMK2G, VEZT, ATPAF2, CASD1, ZFAND5, RHBDF2, BCL2L11, NPHP3, TNFSF13, PRPF39, TTC9C, RBMX, MINDY3, ABCA5, NCAPG2, NPRL2, CHORDC1, GALNT6, PAG1, SPSB3, CKAP5, DCAF15, LYPLA2, MKNK1, RPL41, ATP5MG, LIN52, NCOR1, FASTKD4, KCTD15, TMEM8B, FBXW2, AKR1A1, GON4L, PLA2G4B, THOC2, RUFY2, PHF21A, SLC35F3, HIPK3, DHX30, CREBBP, NRIP1, RIDA, DCXR, MED30, ACY1, MAGED2, KCNK1, TPCN1, FANCE, IL15, CNOT2, SHMT2, ZKSCAN3, SKIC2, RECQL, PARP9, ACACA, PEX6, SMYD3, POMGNT1, YJEFN3, VTI1A, DNAJB11, PRDM1, EDEM3, SETMAR, BCLAF3, DDX39A, KIFC3, AUP1, TRMT13, WSB1, MRPL48, DPM1, RPS6KB2, DDX52, ZNF706, HGSNAT, HNRNPA2B1, NUP50, KDM1B, SLC29A1, EFNA1, FANCC, DNM2, VARS2, USP34, ZNF266, FRYL, SP3, CLK1, HSPD1, CCDC150, GHITM, CUL9, MIB2, ZNF695, INTS11, EIF1AD, ZNF146, ALS2CL, RASIP1, PABPC1L, BAZ1A, PIP4P1, PACSIN3, CPNE1, NUBP2, AP2M1, SRRT, MPP3, THBS3, ACTMAP, SCML1, TRAPPC14, CDK5RAP1, SPTAN1, NRDC, PRP4K, FBXW5, SBDS, ZNF23, SAT2, YDJC, FMR1, NAA10, DIP2A, USP48, NIPA2, TSLIG3C, YPEL5, ELP1, HMMR, COL27A1, ULK3, TMEM259, PDHB, HARS1, KLHL25, PTBP1, RNF31, SLC30A6, R3HCC1L, PSME2, FGD6, ILK, RNASET2, MCM9, TMBIM6, PPHLN1, KCNAB2, GBA2, CFB, TMUB2, CD46, CEP164, SMARCE1, WHRN, STAT2, SDHAF3, LAMC3, IFI27L1, GTF2H4, GSE1, DDAH1, PRKAB2, SACS, MSRB3, ZBTB35, MTFR1L, RNH1, METTL25B, CCNP, MINDY2, RPS24, TRA2A, RPAIN, PDE8B, ADGRD1, SCAF4, HDAC10, DESI1, FOXP1, AMMECR1L, NOP56, EXOSC10, SIGIRR, NAT9, NXPE3, MAP3K8, ACADVL, RPL10A, FGFR3, NMT2, PPP6R2, TTLL3, VAV3, FKBP11, PRR3, TPCN2, APEX1, IFT122, ZNF148, CCNT1, CFL2, MYH10, RHOT2, ALMS1, PRUNE1, PMM1, APTX, AP1G2, ADGRB2, DDX27, ZNF276, TMEM94, SPINK13, WASHC2C, KIAA1328, PLAGL1, CYP1A1, GRAMD1A, KLF4, CEP192, ATP2A2, MOV10, SH2D6, TMEM39A, HMGN1, UBN1, SNRNP48, ARHGEF10L, EEF1B2, ZNF783, DDIAS, CUL7, KRAS, EOGT, DENND2B, SPART, FSTL3, B4GALNT4, CYP2R1, CAMTA2, TNFRSF10A, CD47, PCGF3, MTHFSD, AURKA, MSL3, NAXD, INTS8, PDLIM7, ATXN7L2, ARID3B, CCDC120, NAPRT, CSGALNACT1, PAPLN, PPP4C, RGL2, NISCH, PIEZO1, SPPL2B, ANAPC1, BTBD3, ARHGAP32, COASY, TMEM45A, NAA16, OSBPL6, CENPL, RMDN1, ZWINT, NAMPT, ESRP2, SOD1, GORASP1, ZBED11, ERCC3, NRP1, KRIT1, RALGAPB, WDR90, ARHGAP23, CHM, HSD11B1L, WDR81, PPIL3, NEDD4L, FAAP24, GEMIN8, RNF146, PKN3, MECP2, BSCL2, IPO4, WASF1, TAF1D, TMX2, ADAM17, EFCAB14, RHBDF1, ZDHHC17, GPHRA, ALG8, FANK1, PHPT1, RAB3GAP2, SEPTIN9, ATP13A1, SREK1, STAMBP, PPIL2, EPS8L2, TIMELESS, CRAMP1, MGAT4B, MSANTD7, XPNPEP1, NCK1, CDK11B, AP5Z1, DUS3L, EIF4A2, ADA, SFI1, ABCA7, LRRC23, CD44, CSGALNACT2, SPRING1, RACK1, TMEM134, GMPPB, HELZ2, JMJD8, TLE4, LSM14B, DNAJC19, OPHN1, RIN2, NCAPD3, MTG2, GGT1, SNRPA1, RPS15, UBE3B, LAMA3, OGFOD2, THAP8, BCOR, GDA, SPIN2B, DLG4, POFUT2, PYCR1, SLC26A6, DDX3X, DMPK, IRF1, CCDC78, CTSA, AHI1, POLG, TMEM208, SMC4, SNED1, PKDCC, MYPN, TJP2, FBXL19, ZNF654, NECAB3, KLC4, DYNC1LI1, PPP1R12C, PCNT, COL5A1, SYCP2, CCSER2, P4HB, SCYL3, TRPT1, DPF2, DONSON, TOP6BL, PIDD1, SHFL, ELFN2, MCTP2, CBX7, RALGAPA1, TMC7, PEX2, MBTD1, RBM5, ATP11C, SENP5, PLK4, KCNN4, SBF1, TMTC4, PPP1CB, TMEM79, DNMT3L, NEU3, BCLAF1, MEGF8, AP1G1, PLEKHG3, SMARCA4, PRPF38A, DHRS4, SH3BP2, CLPTM1L, TUBB6, ASIC3, ADAMTS6, GPS1, BHLHE40, CTSZ, ZNF239, OSBPL7, ALG1, KLHL21, FAM193B, TTC23, SF1, MITF, FAM111A, ARMC2, PALB2, MINK1, SNAP25, SLFN12, CCDC7, TM7SF2, CEP97, DNAJC2, E2F4, CLCC1, SNX16, ITGA5, RFNG, TNFRSF25, SLC25A28, CEP350, CHERP, CAPRIN2, PTGES3L-AARSD1, TNFAIP8, JTB, RNPC3, BRPF1, SREBF1, ADAMTS10, CTDSPL, GOSR2, PCF11, SYNCRIP, DVL2, HINT1, DENND5A, TMCC1, MAT2B, SAMD11, CCNL1, GIGYF2, HMG20B, RSRC2, LLGL2, RBM3, ZFC3H1, NDOR1, TASOR2, ARHGAP26, ATRIP, AKAP13, PLK3, ARL16, PLA2G12A, STARD4, HPCAL1, KAT8, PABPC4, ZCCHC4, CCM2, CARD14, MAPK8IP3, SEPTIN6, SSR2, TTC14, GBA1, FCSK, GUCD1, LIMCH1, NOLC1, NPLOC4, DDIT3, UBXN7, NHLRC3, UCKL1, RAP1GAP, BCO2, SEZ6L2, SRGAP2B, DEPDC1, NUP54, TARBP2, PRSS16, ZNF35, FADS3, LZIC, SLC25A24, COL25A1, PSMA4, ZNF823, CSRNP1, MSH5, ASPH, GPAA1, TINF2, DNAJC18, ING5, MTCP1, METTL25, CIRBP, SMARCD3, MYT1L, NECAP1, DAGLA, NAA25, ANKZF1, RUFY3, HBEGF, TMEM161A, MUTYH, ZC3H13, TPD52, GPD2, IL4R, XPOT, DRAP1, STK36, BTRC, DGUOK, ZNF467, IL32, NEIL2, SNAP23, NDUFV3, PATJ, AKAP8L, FAN1, PUS7L, LMBR1L, CCNL2, PTP4A1, ADCK1, MACF1, KHDC4, PIK3CD, ZSWIM8, TMEM63A, BICD1, FASTK, DDX41, EZH2, FBXL6, CCNDBP1, ACSL3, YJU2B, CENPT, OSBPL9, MED14, LMF2, MPHOSPH8, TRIM11, CDK10, OSBPL3, FBF1, IFT52, ZSCAN29, FNBP4, BTN3A3, WDR46, ZNF680, NXF1, ERMARD, RGS12, EML2, FNIP1, HPS1, DCAF4, GOLT1B, GFUS, PAQR5, FUS, IPO13, PITPNC1, HECTD3, SELENBP1, RWDD3, GALNT2, ZSCAN32, INO80C, PLXNB2, IMPA1, PACRGL, TET2, SLC8B1, CCHCR1, RPS9, NGLY1, PANK1, KDM4C, CASKIN2, ZNF655, PWWP3A, ZNF263, BCL3, ZNF440, ING4, CHD4, FLAD1, PRKCSH, CDC45, RABEPK, LRP8, KCTD18, DYNC2LI1, BRPF3, ZNF101, CPS1, GORAB, SANBR, EXOSC8, BET1L, BICD2, ACAA1, HNRNPH1, ZNF7, PTPN23, SLC25A17, ZNF74, THOC6, UVSSA, SKA3, NIT1, HTRA2, TUBGCP6, CENATAC, OPLAH, MANBAL, RELT, RANGAP1, ZNF248, PSMB4, RNF13, UROS, ZNF136, GPATCH8, OSGEP, CLTCL1, PML, RSRP1, DDX1, PRKCI, CENPV, LARP4, TRIM16, COL7A1, ATAD1, SH2D3A, PCNX4, RBM6, TMEM68, PMS1, SDHAF2, SPG7, NCKIPSD, HM13, SPEN, EVPL, CHD1L, TIRAP, CHPF, ZNF362, STAU2, RPL3, GPCPD1, HSP90B1, LAIR1, SLC35B3, IARS1, ZBTB7B, ISL2

Column: jcb_202512170_datas2.xlsx-siNups_cyto_vs_siNups_int-geneSymbol
Genes (1213): ZSCAN31, P4HB, RUFY3, MPP3, LSM7, NTMT1, TPRA1, ADAM15, LPCAT4, STAU2, SMNDC1, PLEKHA7, ALG8, TSLIG1, STK40, CARD8, E2F4, FAHD2A, UBXN11, UBE2Q2, FUS, FANK1, PCNX1, LY6E, PARP9, PKM, FBXO5, SCLY, NR4A2, KLC1, CEP192, ATOSA, RPS9, SEMA4D, OBSCN, THOC6, ZSWIM8, MYSM1, RPL41, RPP14, ZNF215, DAB2, SLC38A1, DRAP1, NADK, MCM9, CPM, DVL2, MED15, MTMR14, RNF215, TFIP11, PPP4R3A, MAP3K6, CTSZ, SCARB1, GGCX, NTAQ1, ESRP2, GSE1, CFAP70, PARD3B, EPN2, ATOH8, EIF4A2, AARSD1, ZNF7, DDX41, CWF19L1, MORF4L1, TGOLN2, KDM6A, TPK1, ABCC2, TRABD, KLHL12, CCDC66, TNFAIP8, PRMT9, ACSL1, OPLAH, PRC1, CARS1, ABTB1, TTLL3, CLPTM1L, KMT2A, NCK1, EIF1AD, CLHC1, MR1, ZWINT, PPM1M, PRP4K, HEMK1, MARF1, HSP90B1, KLHL17, TUT4, RICTOR, WDR45, TLN2, TSTD2, SPATA13, WDR81, QDPR, AP4M1, FIGNL1, ZZEF1, MYO6, NDUFS8, RNF123, SPRING1, CNOT2, ADGRG2, AP5Z1, SHFL, GTF2H4, HNRNPC, TNK1, RPS6KB1, MIMS1, ZNF782, PTGES3L-AARSD1, ULK3, DNM1L, ZNF791, BYSL, ADCK5, WDR4, EXTL2, USP34, PROSER1, NOD1, RABL2B, PSMA4, NECAB3, CYP27B1, ARMH3, ISL2, THUMPD2, PRKCSH, CRIM1, VPS45, TACC2, RPL13A, GTF3C2, NRBP2, RHBDD3, DZIP1L, RABEPK, NFATC3, ZNF92, FGD1, DHX9, PHLDB1, STX1A, ATXN7, MEIS2, NFKBIA, TRAPPC14, AHI1, MICALL2, HNRNPA2B1, APBB2, ERBB2, PML, CAMKK1, SAP30L, RETSAT, COL27A1, HARS1, MITD1, UBE2V1, GGA2, GBA1, CENPV, MOV10, ULK4, MRPL55, DNAJB11, SDR39U1, TTC23, CACNB2, PACRGL, STAT3, DHPS, MTHFSD, TUBGCP5, CBX4, CHTF18, LMAN2L, SH2D6, KIF16B, DNAJC25, ENTREP3, ATP13A1, BTBD1, NICN1, ATP9B, MRPS11, LRRFIP1, MPHOSPH9, CCDC24, NPR2, STAT2, RBM3, PIP4K2A, METTL3, PLSCR3, TET2, MUS81, EPS8L1, ZNF783, WDR55, PRPSAP2, FAM20B, KLC2, CASKIN2, SLC29A1, PNKP, ZNF140, GDAP2, NXPE3, SAP30BP, METTL22, PLA2G15, BIN1, STRIP2, HAGHL, ZC3H11A, QTRT2, RSRP1, PDHB, TRPS1, ZNF529, ZNF888, ARHGEF40, FAM135A, TNFRSF1A, PPP4C, PYCR2, FRMD8, ADAMTS6, TRMU, TRERF1, NME6, HRAS, GOLGA8A, FGFR3, RPL10A, DESI1, ZFYVE16, CTC1, TPCN2, ZNF721, GOLT1B, NEK4, EFNA1, ATP11B, TDRD9, ACTR3B, PC, BCL2, GMPPB, DAP3, IFI44, TOP6BL, KMT2D, PGGT1B, CCNT2, OSGEP, FBF1, NUDT13, ADPRM, SMARCA4, ACADM, XIAP, ZEB2, ATXN2, NUP85, PGM3, NAPB, TMEM220, CD44, COP1, SRSF6, UBE2J2, NBEAL2, PRSS21, RPL22L1, SKA3, RPS24, ANP32E, KIN, RGS12, MTCP1, PPP1R12C, ABHD14B, RBM48, PDE8A, PPT2, PPP1CB, NPAS1, CEP170, ESAM, ZNF586, FBXW8, EXOSC8, SNRPA1, MAP4K4, ZNF101, TBCEL, FANCG, GPS1, GPSM2, NUP42, ATG13, RABGGTA, IVNS1ABP, DHDDS, ITPA, CAMK2G, PPP1R13B, LRRFIP2, BHLHE40, ZNF263, KIAA1549, C1S, PRKRA, MRC2, YEATS4, TMBIM6, COL4A4, RBBP7, POMGNT1, KRABD4, SIRT6, DPAGT1, NFIA, FAM133B, QTRT1, FN3KRP, CCNF, PLXNB1, CAMTA2, FAM149B1, FAN1, PPARGC1B, MAPK4, PKD1L2, NUP35, PCCA, MIF4GD, OSBPL1A, RAD54B, ZCCHC8, PFKM, TAFAZZIN, TRAPPC2L, ALAS1, WDFY2, AP1S3, ZDHHC11B, TXNL4A, STRN4, PSMD11, SLC43A1, CAPRIN2, DET1, SLC35A2, PINX1, IL32, DMAC2L, PHPT1, TECPR1, RPL7A, ZNF638, POLR3E, CHPF, ATP7A, CBARP, E2F6, EME2, NOLC1, FBXL6, RNF185, ASPSCR1, PITPNM2, KIF13A, MTMR2, PYROXD2, TSC22D2, FASTKD3, TLE4, PLEKHG4, ABCC3, PPOX, ARHGAP27, METTL25B, RAN, POMK, DHX30, PPP2R2B, EIF2AK4, PRPS1, METTL16, ARFGAP2, SH3TC2, SEZ6L2, PDIA5, ZNF695, SBNO2, TOE1, CDC25A, RHOT2, RASSF8, ZMYM2, HMGCL, MED17, TMEM161B, KCTD18, DDB2, SLC26A11, ACAA1, LTBP4, TMEM68, LRCH4, ISCU, DDX5, HJURP, PABIR3, RTEL1, ATXN2L, CHTOP, OFD1, CC2D1B, SETD5, AKAP10, PPP6R3, MED16, MAMDC4, HPCAL1, VEZT, SKIC2, PIF1, PRKAG2, ACTMAP, ZNF561, SCRN2, SEC22C, SF3B1, CEP104, MIS12, COASY, RACK1, LRP8, UST, MPHOSPH8, GARS1, PCNT, KCNAB2, GORASP1, EPGN, ELF3, LIG1, NSUN3, PPM1N, UAP1L1, ADGRD1, ZNF250, THOC2, KHDC4, TDP1, ARHGEF2, YKT6, GPN2, TNFAIP3, NEU3, LPIN2, PRKRIP1, ARID3B, ABCD4, PCGF5, MYPN, PLD1, METTL4, KSR1, CPNE1, IPO4, NABP1, SYNRG, ZCCHC17, B4GALT4, ILKAP, AIMP2, NT5C, ST6GALNAC6, MUTYH, AFG2B, C14orf93, PRKAG1, RPS18, IRF9, TSEN2, UCKL1, PRPF38A, ACTG1, NAPRT, SFI1, ADAM8, ARPC4-TTLL3, NSD1, PER1, SGSM3, DDX1, FGFR4, TRIM45, TBL2, RAD52, BRD2, DDX39A, ALPK1, IFT172, ARGLU1, NCBP2, TRIM66, IL1RAP, ARMC6, PACC1, IL15RA, PNPLA7, U2AF1L4, VPS28, TXNDC11, DCLK2, SLC25A28, CLCC1, ENSA, NUDT4, RANBP3, TUBGCP6, PIH1D1, THRB, HERC3, SERPINH1, IMMP1L, TMEM161A, CLCN2, STING1, FSCN2, OGDHL, UBE2F, TIMELESS, DBF4B, LETMD1, CAAP1, HROB, SNX25, MARVELD2, BRPF3, IMPA1, ALG11, TNK2, AMDHD2, RHBDF2, PMM2, MCIDAS, ORC3, C1orf174, MGRN1, NCSTN, PCK2, AP3S2, LRRC49, DIP2A, CC2D2A, CLK3, SPATS2, INPP1, TMEM134, TMEM259, RBM4, TNFRSF21, KIF2C, CCDC57, ZDHHC16, POLDIP3, ANAPC4, THOC1, CLSPN, PEX16, SF3B3, WDR62, MAPKAP1, FANCA, ARSA, NPIPA1, AGO1, SHANK3, DCBLD1, GMIP, PATJ, ATG4D, MAN1B1, DAG1, PSME2, SPTLC1, CTSA, PRUNE1, BCL2L11, PHF5A, PISD, SOD1, LGMN, UCK1, NUDT2, USP13, CCDC14, NDUFS4, WDR83, HSF4, ARHGAP26, TRAPPC2, DHODH, VRK3, FAM3A, POLG, PSMC3IP, GALK2, DAPK2, ZDHHC6, DXO, TMEM184A, AGAP3, DSTYK, CEP63, CDADC1, CUL7, VPS18, SNRPB, KNSTRN, ZC3H7A, RPL3, DPM1, TP53I13, LIMA1, PUS10, UPP1, GOLGB1, CACNB3, PUM1, MUC16, INPPL1, ADGRB2, PTBP1, TANGO2, ANXA8, RAD51AP1, PSRC1, PLK3, UBE2Q1, CSNK1E, DRG2, RFNG, TTC7A, BZW2, SAT1, YDJC, FHL3, RNF146, STXBP2, CCNK, TRMT13, DOCK10, NECAP1, GCDH, GADD45A, LARP7, NDOR1, ITGA5, ZNF136, CEP350, ZSWIM7, METTL17, ZSCAN25, SAMD11, PITPNB, SCRIB, AKAP8L, SKP1, GUSB, ARRDC3, SLC38A7, PIK3C2B, ENKD1, ZNF530, HDAC6, TRA2B, PRKX, AMMECR1L, PILRB, CPLANE1, HAT1, ABHD3, ADM, PITPNM1, RGL2, EZH2, ALKBH1, CARD14, TYK2, LCOR, TMEM92, WNK1, LRPPRC, CLASRP, KIAA0753, TRA2A, PKD1, BRD9, CLTCL1, CHORDC1, CENPK, EXOC2, LGALS3BP, HM13, NEMF, ASAP1, ZNF614, DTWD1, CNDP2, NUP62, ZNF337, DBNL, WDR6, PPIE, HDAC10, STX16, CDCA3, CCNT1, GAS2L3, WDR37, EVPL, ZNF517, MYNN, MARCHF6, ITGA3, NIPAL1, GSTZ1, ATPSCKMT, SLC25A26, SMARCD2, SYNJ1, DENND2B, DDX52, MLLT10, ZFYVE27, BIRC5, ANAPC5, CC2D2B, ICMT, HNRNPA1, PAPPA, SVOPL, URB1, MCTP2, RNF145, ALDH16A1, SCLT1, SLC23A2, MTERF4, ERCC1, PRMT2, PLAGL1, TMEM44, TMCC1, RSRC2, VPS29, MARVELD1, QRICH2, NUDCD3, EIF4A1, POLK, DMPK, PGAP3, ACY1, VLDLR, MAPK12, SMTN, CERS5, RAB26, CIRBP, MTF2, ADCK1, HMGN1, CACFD1, HDAC7, DOK4, TRIM32, TBC1D20, NCF2, KAT6B, CDK11A, MSLN, STK16, NRG4, ZNF562, PTPN4, ZNF300, C11orf24, MICA, ACBD5, CNBP, HUWE1, DCAF15, ALKBH3, RPS6KB2, MATCAP2, DECR2, SNX6, BAP1, KIAA0319, USP25, DLX1, CNKSR1, WASHC2C, COA1, RNF31, PLEKHA8, BMPR1B, TSEN54, PBX3, PPIA, ZNF195, ZNF654, PDE10A, HECTD4, FADS3, ZNF367, HLA-DMA, IFT140, NBPF15, TAF1C, PRR3, MAPK7, BECN1, FKBP14, EMC9, CCNL2, IL17RA, PPHLN1, TRAPPC6B, ZNF283, MARCHF7, SNX13, MATR3, PHF20L1, EWSR1, WDR27, CUTC, UBXN7, ABCC5, COPZ1, ZNF142, GABRE, SUCO, RHPN1, OPTN, GRINA, DDIT3, EML2, MARK3, CEP72, BSCL2, TRIP11, YAF2, TTC14, FEZ2, NRIP1, HAUS5, MSTO1, DALRD3, DONSON, USF3, FBLIM1, CDR2, FBXW4, TBC1D10A, IPPK, SBF1, PRPF39, ENAH, TBC1D12, ZCCHC10, KLF4, ZNF512, MTO1, HBEGF, NSUN4, EPS8L2, CHD1L, GATD1, MARS1, AURKB, FTSJ1, PHRF1, POLM, HSPD1, SRRT, MEN1, ETFA, ZNF346, SIPA1L3, ARHGAP12, CACTIN, TET3, PIGA, CEACAM19, SMOX, MFSD12, SMAD5, WDR90, RPAIN, ERLEC1, EPHA5, CLK1, AFMID, COL4A3, TBC1D8, SSRP1, SETD4, ING4, MICALL1, DEPDC7, UQCC6, MACROH2A1, CEP44, PCSK9, CFAP410, SAT2, PNISR, CASP8, GRB10, BABAM1, MYL6, MGAT4B, SH3TC1, MAN2A2, LOC112694756, C1orf159, SH3GLB1, CABLES1, SLC37A3, FBXL4, ASNS, TJAP1, SP4, GNPTG, DPH7, ITPRID2, BIVM, CCDC78, SFT2D1, SLC7A6, RNFT1, UNC13D, NFKBIE, ZNF202, GGT1, UBE3B, NUP214, HNRNPH3, AREL1, DEDD2, SLC3A2, TEX10, LRRC51, EXOSC2, NBPF1, ANAPC16, ERCC3, NCKIPSD, MST1R, VSIR, SNRNP70, TPM3, CSRNP1, SLTM, METTL27, SCMH1, WDR59, CTPS1, LAMA3, TRIM33, ALKBH6, UBE3A, TAX1BP1, FAAH2, ARL6IP4, TIPIN, EPS15L1, ANXA2, MATCAP1, HPSE, RHBDF1, RAPGEFL1, HELQ, TMEM230, CCNDBP1, ADCY9, RBM6, NEK1, REPS1, NAA16, ZBTB35, FHIP1B, HELLS, VEPH1, PHKA2, NINL, SRBD1, ACADVL, KCNK1, GADD45B, C21orf58, ZNF641, TAF6, RIPK1, SIRT7, SUGP1, MIGA1, MIB2, PDK1, KDM3A, PSMD6, NAT9, SNAP25, TRIP12, PSG4, CRTC1, CHD2, PABPC4, EME1, ACBD4, RBM8A, GPKOW, SLC66A1, TTC9C, NDUFAF5, COPE, CCDC150, PRR5L, ZGRF1, MTRR, ZNF23, RHNO1, TMEM267, SREK1, MAN2C1, KYAT1, ICOSLG, FGFR1OP2, SLC25A13, QSER1, PSEN1, CCDC138, UROS, PSMD9, OCIAD2, ALG13, ATPAF2, ZMYM5, CTDP1, KDM6B, MTRFR, CFL2, SNRNP48, CYP20A1, TAF1, ZNF473, CDS2, C17orf75, COQ4, LRRK1, N4BP2L2, PREPL, MCM7, DLG4, AMFR, PIGQ, TRMT6, BLZF1, OSBPL5, PLK4, UBE2C, AMPD2, GLT8D1, TARS3, NONO, INPP5B, MTG1, SLC25A1, LMO7, RAB3GAP2, TALDO1, TINAGL1, MOCOS, FNBP4, PRKCD, DGAT1, ESPL1, HNRNPH1, TMX3, SEC14L2, UBE2T, MPPE1, PEAK1, CUL9, BTAF1, ABCB6, INIP, PRAME, POGZ, NMRAL1, ANKRD11, SLC22A5, CDK5RAP3, CDKN2AIP, PIDD1, PARL, POMT2, OGT, GIT1, OSGEPL1, SLC67A2, FAM111A, FPGS, TOP3A, MEIS1, WDR24, SEC24C, TAF15, MGAT5B, TAF1D, DNAJC2, SHMT2, SS18, USP35, SMG8, RNF13, ACD, CDC42BPA, CREBBP, ENDOV, TYW1, FANCL, C5orf34, KMT2C, FAAP24, EXOSC10, CELF1, ENGASE, ENOSF1, TCF25, STAMBP, RAD23A, FOXP1, AFTPH, FBXW2, GLYCTK, EEF1B2, EIF2D, CDK10, PTK2, EPB41L1, EEF1D, HYCC1, ZRSR2, EIPR1, PHF21A, PANK1, ING3, ALS2CL, PRSS16, GABARAPL1, CSNK2B, PAG1, ZNHIT1, GALT, ZCCHC4, AP1G2, KRAS, RO60, STARD4, CDC14A, RPE, DLG1, GNB1, DTX2, CCS, TAB3, CCM2, TECR, COL7A1, RBM34, HIKESHI, TMC6, SLC37A4, FOSL1, TMEM177, MTA1, KLHL36
